Paper: PMC8822385
Gene lists read by software from the paper's tables and supplementary files (Rummagene). Names were converted to human gene symbols, whatever the organism studied; row order is not kept.

Column: CJP2-8-169-s001.docx-1-Antibody
Caption: patients were collected as part of the Rainbow‐Tissue MicroArray (TMA) project during 2012–2017 [27] (supple**mentary material, Table S1**)  Figure S1. Flow diagram of the process of combining core‐level scores into patient‐level Warburg‐subtypes Figure S2. Kaplan–Meier curves showing CRC‐specific survival of Warburg subtypes within TNM stage I, II, III, and IV Figure S3. Kaplan–Meier curves showing CRC‐specific survival of Warburg subtypes within colon, rectosigmoid and rectum Table S1. Acknowledgements for the Rainbow‐TMA project Table S2. Details of primary antibodies and staining protocols Table S3. Percentage of slides evaluated per observer for the six immunohistochemical markers of proteins incorporated in the Warburg‐subtypes Table S4. Scoring protocols and kappa values for inter‐ and intra‐observer agreement of the six proteins incorporated in the Warburg‐subtypes Table S5. TNM classification of colorectal cancer, according to incidence year Table S6. Individual protein expression data of colorectal cancer patients from the Netherlands Cohort Study according to tumour location and Warburg‐subtypes Table S7. Univariable and multivariable‐adjusted analyses of the association between known prognostic factors that were included in the final Cox regression models and survival  Click here for additional data file
Genes (6): MSH2 PKM SLC2A1 LDHA PTEN MLH1
